Source: Rummagene, which extracts columns of genes from supplementary tables. Genes are given as human symbols even where the study used another organism, and not in the table's order.

Genes (129): ACSBG1 ADGRD1 AGO2 ALDH3B2 ANKRD33B ANO6 APBB2 CALD1 CBFA2T3 CCDC28B CCDC88C CD53 CD74 CELSR1 CENPF CHRNA1 CLCA1 CLDN10 CLDN14 CLEC1B CLEC5A CMTM7 CNOT3 COL5A1 CRADD CTTN CUX1 DAPK1 DDIT4L DENND3 DIP2C DNAJB2 DSC3 DUSP1 E2F6 EPOR ERC2 FARP1 FBXL4 FMN1 FOXI2 GALR1 GRHL3 GSN HDAC4 HEG1 HNRNPLL IGF2BP1 ITGBL1 KDM5B KIF2A KLHDC4 KSR2 LARS2 LCN6 LEPR LIMD2 LIPC LMCD1 LYPD6 MACROD2 MARCHF8 MFN2 MIB1 MOB3A MPZ MTUS2 MYT1L NAV2 NOS1AP NOSTRIN NT5C2 PEAK1 PKIA PLEKHG7 PLVAP PON2 PRDM1 PRDM16 PTPRJ RAB11FIP3 RABGAP1L RAD51B RBKS RIN1 RNF220 RPS6KA2 RPTOR RUBCNL S100A16 SAMD3 SCAND3 SESN2 SEZ6 SH3BP5 SIDT1 SKIL SLFN12L SMAD3 SMARCA4 SNX8 SOX10 SPATS2L SPRED2 STXBP5 SUMF1 SYBU SYNE3 TBCD TCF12 TCFL5 TLE4 TMED6 TMOD3 TNXB UAP1 UGGT2 USP39 VIPR2 VSIG10 XIRP1 XKR6 ZAP70 ZBTB17 ZDHHC14 ZDHHC3 ZFHX3 ZFPM2 ZNF425
Column: 13148_2014_39_MOESM2_ESM.xlsx-Table_S2_Consensus_CpG_sites-Unnamed_4

Paper: PMC4343276
